Paper: PMC11702252
Gene lists read by software from the paper's tables and supplementary files (Rummagene). Names were converted to human gene symbols, whatever the organism studied; row order is not kept.

Column: jvetres-68-4-jvetres-2024-0068.nxml-Table_1-No
Genes (8): C12orf57, C2, C3, C4A, C5, C6, C7, C9
